Source: Rummagene, which extracts columns of genes from supplementary tables. Genes are given as human symbols even where the study used another organism, and not in the table's order.

Genes (29): KITLG, ABCB1, NT5E, PTPRC, FGF10, NGFR, ALCAM, NES, FUT1, POU5F1, CASP3, JAG1, BMP7, TBX5, FZD9, BDNF, IL6, HGF, ACTA2, SOX9, MCAM, CSF3, GTF3A, VWF, SOX2, VCAM1, LPL, CEBPD, EGF
Column: SCI2017-4176292.nxml--GENE_NAME
Caption: Results (**Table 2**)  Results of relative gene expression analysis. Summary of all results in different comparison set (CS)All donorsABCB1ACTA2CEBPDFGF10JAG1LPLNOTCHSOX9TBX5BDNFBMP7CSF3EGFFUT1GTF3AHGFIL6KITLGNESPTPRCALCAMFZD9MCAMNGFRNT5EVCAM1VWFCASP3POU5F1SOX2Total (%)Upregulated (%)Downregulated (%)Differentiation markersMSCs associated markers (%)MSCs specific markers (%)Stemness markers (%)

Paper: PMC5299202
